Gene lists read by software from the paper's tables and supplementary files (Rummagene). Names were converted to human gene symbols, whatever the organism studied; row order is not kept.

Genes (36): SLC6A1 GRIN2B VAPB KCNA3 HSPD1 SYNPO AGER GRIA1 FOSB NTRK2 KCND2 NTRK3 HSP90AA1 SNCA IL1B GFAP KCNA2 ACTB STX4 BMP1 GRIA2 TRADD FOS GRIP2 SYT1 SYNGR1 VAMP1 ATP6V0A1 SLC1A1 CACNA1B STX1A HSPA1A GRM2 ITGA1 ARC SYP
Column: v1.xml-Table_II-Gene

Paper: PMC3220746
